Gene lists read by software from the paper's tables and supplementary files (Rummagene). Names were converted to human gene symbols, whatever the organism studied; row order is not kept.

Genes (26): KLF8 SP5 KLF15 SP4 KLF16 SP9 KLF14 KLF7 KLF1 KLF4 KLF6 SP3 KLF3 KLF2 KLF17 SP2 KLF12 KLF13 SP8 SP1 SP7 KLF11 KLF9 KLF10 KLF5 SP6
Column: v1.xml-TABLE_1-Unnamed_0

Genes (6): KLF4 KLF5 KLF10 KLF17 SP1 SP5
Column: v1.xml-TABLE_2-Affected_SP_KLF_family_members

Paper: PMC5815166
